Gene lists read by software from the paper's tables and supplementary files (Rummagene). Names were converted to human gene symbols, whatever the organism studied; row order is not kept.

Genes (10): ATP5PF, F10, F11, F12, F2, F3, F5, F7, F8, F9
Column: 12063_2021_Article_249.nxml--Code
Caption: values of D + R and D-R, the impact results are shown in Table **6**  Impact results of factorsF1F2F3F4F5F6F7F8F9F10F11F12F13F14F15F16F17F18

Genes (11): ATP5PF, F10, F11, F12, F2, F3, F5, F7, F8, F9, MAMLD1
Column: 12063_2021_Article_249.nxml--Total_Normalised_Direct-Relation_Matrix_for_l_m_u; 12063_2021_Article_249.nxml--Total-Relation_matrix_T_of_fuzzy_number_l_m_u; 12063_2021_Article_249.nxml--Unnamed_0; 12063_2021_Article_249.nxml--Factors
Caption: values of D + R and D-R, the impact results are shown in Table **6**  Impact results of factorsF1F2F3F4F5F6F7F8F9F10F11F12F13F14F15F16F17F18

Paper: PMC9038443
